Source: Rummagene, which extracts columns of genes from supplementary tables. Genes are given as human symbols even where the study used another organism, and not in the table's order.

Genes (5): CISD1 ACSL4 TP53 MT1G TMBIM4
Column: 41420_2024_Article_1863.nxml-Table_2-Target_gene

Paper: PMC10937674
